Paper: PMC8252845 (part 49 of 57)
Gene lists read by software from the paper's tables and supplementary files (Rummagene). Names were converted to human gene symbols, whatever the organism studied; row order is not kept.

Column: mmc5.xlsx-TotalGO-Unnamed_655
Caption: Multimedia component 5
Genes (84): ARHGEF2, CHEK1, KLF12, EFNA3, IKBKB, CARD11, ZNF28, SMAD4, KDM3A, TNFSF11, PURA, ILF2, MAF, TRIM32, NFIA, SNAI2, MCM3, CTNND1, VSIR, CTNNBIP1, HDAC1, FZD3, ESRRA, POLD1, TGIF2, FASLG, NR0B1, RAD52, CASP8AP2, PRDM1, LDLR, ELOVL1, HSPG2, BNIP3, HDAC2, TRAF6, WEE1, MAP4K4, MAP3K12, NLK, BAP1, HRAS, TOPORS, INPP5D, SATB1, ZEB2, TAGLN2, FOXC1, CAV1, MYB, MAP3K14, SND1, BMI1, MRE11, PTPN14, ING4, BTRC, GCFC2, SRCIN1, NCOA1, IRF7, BCL6, PTPN9, TET3, SRSF11, IL25, IER2, BID, RAN, ABCC2, KDM4A, GREM1, NR1H4, GRB10, GPS1, TTK, ULBP2, CCN1, ADAMTS6, STOML2, PDGFB, MYC, MT-CO2, GLI3

Column: mmc5.xlsx-TotalGO-Unnamed_656
Caption: Multimedia component 5
Genes (82): FHIT, FOXP1, HRAS, CTNND1, PPM1A, ELAVL1, RBBP8, GRB10, NR1H3, ARNT, RAB1A, NABP1, CIT, RASSF8, PRPS1, XIAP, E2F5, CYP8B1, POU2F1, FMOD, ITGA6, DKK1, YAP1, SIAH1, KLK6, TCF12, IRF4, CDK1, FMR1, PROX1, DNM1L, HDGF, HIF1A, APAF1, ADAR, BID, CDC14A, MYCBP, PIK3CD, VEGFA, TRIM32, PPP1CC, RNF123, TAB2, SUFU, HMGA1, CHD9, PIM3, YWHAZ, ZEB2, ABCA1, PCNA, HSPA8, DR1, QKI, SMAD3, SCAI, S100A8, H2AX, IKBKB, CTHRC1, DEK, PLAUR, VEGFC, PTPN9, ATR, KMT5A, SETD2, HDAC9, FURIN, RHOA, RCAN1, ADRB1, GADD45A, TCL1A, HIF3A, SSX2IP, NR4A3, IRF9, SNAI2, MT-CO2, ZBTB11

Column: mmc5.xlsx-TotalGO-Unnamed_657
Caption: Multimedia component 5
Genes (80): DMD, RBAK, CXCL12, DICER1, JUN, CPEB1, CAPRIN1, PPARA, CYP8B1, MAP3K9, POLR1H, GDNF, DYRK1A, IL6R, PTK2B, EIF4A2, SOX5, HECTD2, TRAF3, CREG1, PTGS2, RASSF1, IRAK1, ICOSLG, TRIM32, MED13, PAX6, ANXA1, IL32, PCGF2, ADAR, ZFP36, S100A9, LGR4, LCOR, FUT4, BTK, ABCB9, CLTC, FOXP1, ITGA11, BECN1, HIF3A, CDKN1A, YAP1, RHOA, DNMT3B, HDAC8, HSPA8, SDC1, KDM2A, TGFBR1, IRF9, GRB2, CREB1, NPNT, TET3, NET1, MPL, MAP3K7, PRKG1, NFAT5, FKBP1B, ESR2, DNM1L, CHUK, NCOA1, TCF21, NCAM1, DTL, HNRNPA1, ITGB1, RECK, RUNX3, RAB23, TRAF7, FUT8, INPP5J, ABCC1, CARD10

Column: mmc5.xlsx-TotalGO-Unnamed_658
Caption: Multimedia component 5
Genes (80): RUNX2, NDRG2, NR2E1, CASP8AP2, ZNF611, SHC1, MAP2K7, PRKAR1A, PDLIM5, TP53INP1, FGFR2, RCAN1, AKT1, CARD11, IRF7, ESRRA, ALPK2, KIF26B, TRAF6, TRAF7, CTNND1, ITGB1, TP73, SOX6, ATF6, CSF1, MUC1, ELAVL1, NTRK3, E2F2, ROS1, ILF2, MDM4, BTRC, TNF, TRAK1, CHEK1, RAB11FIP2, TXNIP, ROCK1, ZNF83, RNF2, CNR1, TCF7, TP53BP2, ITGA6, CAMK2G, ILF3, PCDH9, GRM4, CISH, KDM2B, TFEB, MXI1, IGF2, CPEB3, VEGFC, FOXJ3, SRC, BACH1, PBX2, KDM2A, KMT5A, ITCH, GDNF, IMPA1, LAMP1, PKN2, SATB2, EMSY, PTPRD, GATA3, NAA10, COXFA4, SPDEF, FMR1, TACC3, SRGAP2, NFIA, RBAK

Column: mmc5.xlsx-TotalGO-Unnamed_659
Caption: Multimedia component 5
Genes (82): MCL1, PTMS, VGLL4, QKI, LIN28A, NCOA1, DEK, XIAP, ESRRA, PPARA, DR1, ITGB3, ANK2, NRAS, TET1, FOXO3, YOD1, P4HB, PRMT5, RECK, TRIM24, CCN1, RNASEL, IER2, SLC16A1, AKT1, CISH, SERPINH1, MACC1, PRKD1, RET, EPHA5, TGFBR2, CREB1, CCN2, CREBZF, MED13, RAB13, EDN1, CREG1, JAK2, SDC1, TSEN15, TOB2, CAMK2D, ELOVL1, CAMK2G, STAT1, PRKCH, SFRP4, TCF12, SPRY2, HNF4G, SLC22A7, FOXE1, BCL2, CDC7, MGST2, KDM5B, FGFR2, LIN28B, ROCK1, EMSY, HMGA2, ITCH, LDOC1, ECHS1, ZNF217, SHC1, SKI, CDC42, NCAM1, PDCD10, CDKN2A, ILF2, LDLR, PRDX6, LDHB, HDAC9, MAGEA2, ERN1, OTUD7B

Column: mmc5.xlsx-TotalGO-Unnamed_660
Caption: Multimedia component 5
Genes (82): LDLR, RUNX3, IKBKE, RORC, PRMT5, JUN, THRB, QKI, HUWE1, TNFAIP3, BCL10, RAB13, FGFR1, SLC33A1, FAF1, DEDD, SOCS2, FASLG, YAP1, KLF6, FAS, INPP5A, HIF1A, PTPN1, NR1H3, FOXO4, TGM2, PODXL, XPA, WT1, ERN1, PKN2, DAPK1, RBL1, ELAVL1, SCO2, PTK2B, TCF4, TRAF3, ECM1, TGIF1, IL6, SOCS6, SET, TCL1A, SIVA1, MAP3K5, BECN1, SDCBP2, PTPRD, DICER1, MTA1, CHEK1, MALT1, SATB1, CTNNB1, FLI1, HSD17B1, IRF7, CREBZF, PDLIM5, ITGB3, CHUK, ACSL4, FURIN, DYRK2, IL10, NPNT, BMPR1B, SFPQ, RDX, RASSF2, HIPK1, ETV1, STMN1, NR5A2, ACTR2, FGFR2, ZEB1, NEDD4L, CTNNBIP1, IDH1

Column: mmc5.xlsx-TotalGO-Unnamed_661
Caption: Multimedia component 5
Genes (81): TRAF3, TNFAIP3, APOA5, CD274, ERBB4, MED13, PSMD9, BTK, MAF, STMN1, TRAF6, FMR1, RAB11FIP1, NCOR2, TAB2, UBE2I, RUNX2, KLF12, INPP5F, NR4A3, KDM3A, HMGA1, BCL10, MAOA, PIK3CG, MAPK9, MAP2K7, BMPR1B, EPHA5, GPNMB, GSTP1, TGIF2, PPARA, TCF12, SPRY1, ILK, CDC42, PEA15, ATG5, TSPYL2, GDF5, TOMM20, RAB27A, E2F2, SFRP4, WEE1, BSG, ZEB2, SNAI3, CPEB1, RBFOX2, ACTG1, SDC4, NEDD9, PRKCZ, HIF1A, BECN1, NR4A2, IRF7, ATG4B, FLI1, BAG1, BASP1, PTP4A1, IRF5, TNFRSF11A, PIAS3, JAK3, ESR1, TNKS2, MALT1, NCOA1, IFNGR1, TTK, FOXO3, BNIP3, CDK3, UHRF1, TP73, FGFR3, SP1

Column: mmc5.xlsx-TotalGO-Unnamed_662
Caption: Multimedia component 5
Genes (83): IGF2, SOCS1, RAD50, SFRP4, TBC1D9, HIF3A, SMAD5, MTOR, FOXP1, SKI, PADI2, GNAI3, SREBF1, H2AX, PAK4, HDGF, POMC, BCL2, IL10, DKK1, PLAU, MECP2, IL6, SNAI2, JAK2, SLC34A2, BTG3, ZFP36, BMPR2, TGM2, TCF21, CYP19A1, TAF9B, PBX1, YES1, MYC, EGLN1, ADAM12, TBC1D2, CREG1, BASP1, NEDD4L, NFAT5, BRAP, FOXM1, IL25, RHOA, SPRY1, OSTF1, TRAF6, MYCBP, TNFSF11, PTEN, RPS6KA4, ACTB, DAPK1, ZNF217, CDKN1C, RABEP1, BCL6, PAX6, NPNT, PTGS2, FOXO1, PRKACB, E2F2, CUL5, TFAM, CDC7, SOCS2, ELAVL1, SELE, XRCC2, TSEN15, CXCR2, KCMF1, CASP8AP2, PRDM1, PPM1A, S100A8, PCGF2, SLC16A1, DET1

Column: mmc5.xlsx-TotalGO-Unnamed_663
Caption: Multimedia component 5
Genes (83): ZNF83, ZFPM2, SPRY1, CDKN1C, PAX6, TLR4, MBNL3, ILF3, CCRL2, TGM2, IL6, CPEB3, KLF4, DNMT3B, RAN, CXCR2, PTBP3, TNFRSF11A, TBC1D2, PCBP2, RNF2, EIF3A, PHF14, PDLIM7, VLDLR, IGF2, LSP1, KDM3A, ATF6, EYA1, PTMS, RASSF8, TSEN15, TP73, COL10A1, SIRT7, HTR1B, S100A9, UBE2A, DUSP10, PKN2, PCK1, NCOA3, EGLN1, SMAD5, MYO10, FGFR1, CCR6, CYLD, BMP2, SMARCA4, MUC1, IRF9, RAB12, MCM3, TICAM2, ACVR1B, MEF2C, GRB10, POLD1, STK4, NEFL, SMURF1, H2AX, DICER1, ZFP36, POSTN, ACTG1, TTF1, GATM, MED13, TCF4, IARS1, GSTP1, PODXL, MYB, EFNA3, IL10, BCL2L11, INSIG1, TET3, SATB2, SRGAP2

Column: mmc5.xlsx-TotalGO-Unnamed_664
Caption: Multimedia component 5
Genes (82): MAP3K7, PTPN11, NEFL, NR1H3, AR, HSPA1B, IRF2, CARD10, PRKCZ, OTUD7B, CADM1, DNMT1, TOMM20, TET3, TF, SDCBP2, IFT38, BRMS1, PDE4B, HRAS, PTK2B, MAGEA2, CCN5, BRCA2, CSNK1A1, MAP3K14, SSX2IP, EIF4G1, PRAP1, ELOVL1, SHC1, NR4A3, ILF3, HSF2, CDKN1C, ZFPM2, DIRAS3, FOXO3, DIO1, PRKG1, NFIA, YAP1, CDK19, GRM7, DLL1, TET2, DVL1, BCL2, HDAC6, TRAPPC2, RELA, PCK1, TRAK1, DICER1, IRAK1, PTPN1, DYRK1A, GNAI1, BCL10, BDNF, ARHGAP5, SPRY4, RNASEL, PAK4, TNFSF11, NPAS3, TGFB2, NR1H4, CACNB2, TGM2, BBC3, GSTP1, CCN2, MAPK9, CSF1, CYLD, RAB1A, AMD1, ZNF611, BMPR1A, SKI, ILK

Column: mmc5.xlsx-TotalGO-Unnamed_665
Caption: Multimedia component 5
Genes (82): TNK2, STIM1, NFYC, TNKS2, KMT5A, PSMG1, PRKCH, EGLN1, HIVEP2, ETV1, SYK, DAPK1, COPS5, UGT2B15, CD276, EIF4G1, GADD45A, RAC1, HDAC9, PRKACB, RNF43, CD1C, SPDEF, JAK1, TRAPPC2, TMEM64, CD40, ATG2B, MECP2, BCL6, HMGA2, NR2E1, LEFTY2, DAPK3, KSR1, ADAR, NR1H3, IFI27, JPH2, ZFP36, ZNF611, DYRK1A, PDGFC, MTAP, CARD11, TAB3, TIA1, ZNF652, SLIT3, CDC7, GRB10, REPIN1, CRTC1, JUN, PTPN9, SAPCD2, VAV3, CXCR4, UHRF1, PCGF2, IFITM5, APAF1, BMP2, ESR1, CENPF, RAX, IRF7, PODXL, CAPRIN1, CREB1, CDK19, TCF4, HPSE, CNR1, TOMM20, P4HB, CACNB2, MGST2, HSPG2, DRD1, CPEB3, BDNF

Column: mmc5.xlsx-TotalGO-Unnamed_666
Caption: Multimedia component 5
Genes (82): CCND3, GPNMB, HOXA1, TGIF1, RFX6, ITGA6, IFNB1, PTK2, MT-CO2, TMEM64, SERPINB5, BMAL1, RELA, UPF2, FGFR1, GREM1, MAP2K3, SECISBP2, SP7, CDC7, ROS1, MAP3K14, ESRRA, PRKCZ, MCL1, COL5A1, RAD23B, CCL5, RBBP8, MYD88, CHEK1, ARID2, EGLN1, BRD7, MED13, CD151, IKBKE, CPEB3, EZH2, FYRD1, SMARCA4, ESR1, TACSTD2, CD276, DLL1, TNFSF11, DYRK1A, MAP3K1, HDGF, FASLG, L1CAM, HRAS, NR1H3, RAB23, SEMA4D, CPEB2, BTK, NEFL, DNM1L, MYC, MMP9, NR0B1, MBNL3, COL5A2, DVL1, HIPK1, PTPRF, DUSP10, TBK1, SIVA1, HMGA2, HIF1A, KDM3A, CDC40, CPEB1, PTPN14, NTF3, TICAM2, KLHL5, LCOR, TCF7, LIN28A

Column: mmc5.xlsx-TotalGO-Unnamed_667
Caption: Multimedia component 5
Genes (83): HOXB3, ROCK1, OTUB1, IFI27, FOXN3, PBX1, SLC2A1, PROX1, BCL6, TREM2, IMPDH1, NR3C2, WASF3, CPEB1, ERN1, LEFTY2, PTEN, TFRC, TWF1, MECP2, MGST2, IRS2, CUL2, SP1, DUSP10, RAB13, SOCS3, TGFB2, DYRK1A, RUNX2, RAB1A, NFIA, EZH2, VEZT, MCM3, SOCS6, SH3GL2, TICAM2, PTK2B, CASP8AP2, ABL1, ECM1, IL34, NR1H3, ATG9A, MCL1, POU2F1, ARIH2, PTPN9, CYBB, NEO1, TRIM24, TCF12, SYNCRIP, SETD2, PSMD9, SRCIN1, KSR1, NR0B1, SNAI3, TNFRSF11A, FOXO4, CDC14A, TRIM32, VLDLR, TGFBR1, ATG12, PTP4A3, HIF1A, NLK, BTRC, VEGFA, PRKCD, PCNA, DHFR, FGFR1, TCL1A, UGT2B17, ICOSLG, ADAMTS9, DIRAS3, EFNA3, MSLN

Column: mmc5.xlsx-TotalGO-Unnamed_668
Caption: Multimedia component 5
Genes (79): HRAS, NF1, HUWE1, PSMD9, BRCA1, EXOSC2, STK40, ANAPC16, CPEB1, CREB1, CHUK, AKT1, RNF123, ETS2, RBFOX2, INPP4B, RUNX3, HDAC9, DTL, PBX2, DMD, STAT5A, TCF21, TGFB2, SOCS1, BCL7A, GADD45A, NR1I2, FSCN1, BNIP3, GIT1, RAD50, MUC1, FHIT, TNFSF13, PAK4, GDF5, CD24, MECP2, NR4A3, MAP2K7, PROX1, SLC2A1, TRIM71, LDHA, BMPR1B, SMARCA4, ARID1A, LGR4, PDGFB, NCOA3, HSF2, BMAL1, IDH1, ZNF217, SETD2, PTMS, BNIP3L, EIF3A, TET3, RARB, NFYC, CTNND1, UBE2C, FURIN, NCOA1, LRIF1, HMGB1, UGT2B17, ATG5, SEMA4D, KMT5A, IRF7, YAP1, E2F5, SPIN1, PCNA, XIAP, SMAD5

Column: mmc5.xlsx-TotalGO-Unnamed_669
Caption: Multimedia component 5
Genes (77): MRPL18, IL6R, STOML2, ITGB3, MCM8, TRIM32, TRADD, SMAD5, SMARCA4, SIRT7, ANP32A, ADAM12, ARID1A, ADAM9, YAP1, MAOA, ATF6, ALPK2, MAP3K1, HOXA9, BACH1, VEGFA, MAGEA3, KDM4A, MASTL, CTHRC1, CD44, CDKN1A, TPM1, TET3, MUC1, SEMA4D, DNMT3B, MYLK, FMR1, TLR7, ITGA6, LCOR, RAN, DAXX, SLC2A4, CDKN2A, FOXE1, BRMS1, RBBP8, LIMK1, NAV3, ALK, JAK3, VIM, PAX6, BCL2, CENPF, BMPR1A, NEDD4L, GDNF, GATA3, UBE2A, PCGF2, ELAVL1, TTK, EIF4E, LGR4, ARHGAP5, CHEK1, DTL, E2F1, ACVR1B, ENG, JUN, BTK, ZNF28, PTCH1, PSAP, CLTC, ADRB1, CDKN1C

Column: mmc5.xlsx-TotalGO-Unnamed_670
Caption: Multimedia component 5
Genes (76): BRMS1, CADM1, CASP7, SOD2, ANGPTL2, TNIP2, CDK1, PAPPA, SIAH1, ATR, SOCS6, CDKN2A, JARID2, PTPN14, CDC7, TCF12, FGFRL1, IL6, MACC1, CLTC, MAGEA2, MORC3, EDN1, RPL11, E2F5, TNKS2, ILF3, CD24, MYC, GDNF, BAP1, CCN2, DHFR, ACVR1B, ID1, NR0B1, NFIA, ILF2, ATG4A, S100A8, CXCR4, ARHGAP12, RUNX2, PURA, LOXL2, FOXP1, CPEB3, ANG, YBX1, TET2, CCL5, RNF183, SMAD1, BRCA1, LATS2, YAP1, TNF, ROCK1, XPA, CISH, TRAK1, OSTF1, NRP2, UHRF1, GATA3, GNAI3, SLC2A4, CREB1, LDLR, NKX3-1, ROS1, PKN2, EPHA2, RAN, ESRRA, MDM4

Column: mmc5.xlsx-TotalGO-Unnamed_671
Caption: Multimedia component 5
Genes (74): XIAP, CHEK1, TET2, SOX5, TNIP2, MEF2C, DEDD, NEDD4L, MUC1, ZNF254, ZEB2, BCL2, ZNF217, DAPK3, SYK, CCN1, CDC42, PMEPA1, KDM5B, SMAD3, FOXC1, BCL10, ATF4, MAP3K7, NCOR2, GSTP1, SOCS4, FGFR2, HOXB3, SUFU, QKI, CASP8, COL4A2, NR1H4, TF, BRCA1, NFYC, PROX1, TBK1, MYC, NR1H3, NPNT, S100A9, PCNA, S100PBP, MMP9, NCOA1, BMPR2, MGST2, PIK3C2B, SMAD4, COL5A1, PRKCH, VEGFC, SOD2, SRCIN1, VGLL4, FANCA, RAB13, RASSF2, POLR1H, DHFR, ESR2, ABL2, RUNX3, EDN1, FOXP3, ITGA6, SH2B1, ONECUT2, TRIM71, RXRA, FGFR1, FOXJ3

Column: mmc5.xlsx-TotalGO-Unnamed_672
Caption: Multimedia component 5
Genes (78): ETV1, PTP4A1, IRF4, MCM3, PTEN, KLF4, CHD4, DAPK3, JUN, PTPN1, SIVA1, FOXP1, GREM1, TNFSF11, RAD52, REPIN1, PKP4, IL10, MXI1, LGALS9, ELAVL1, NR5A2, TOPORS, TCEAL1, VEGFC, ALK, PTPN11, AMD1, GATA3, BACH1, ZNF28, TP53INP1, PBX3, HMGA1, FURIN, WWC1, SECISBP2, PEA15, IGF2, FOXO1, FGG, MAP3K9, HNRNPK, TCF12, NCOR2, ANXA2, PPARA, MAPK9, AGTR1, SOCS3, KLF6, INPP5A, ONECUT2, DTL, MACC1, SH2B1, NR1H4, BECN1, SLC7A6, RASSF2, PDLIM5, TNF, SAPCD2, ABL1, SP7, ITCH, INPP5J, POMC, MSC, MAGEA2, FGFRL1, IRAK1, NFYC, CNR1, RAB1A, KDM5B, CDK3, PPP1CC

Column: mmc5.xlsx-TotalGO-Unnamed_673
Caption: Multimedia component 5
Genes (78): ERCC2, KDM3A, CREB1, SYCP1, POR, POMC, PRKAA1, ACTG1, RASSF1, RUNX2, TNKS2, UGT2B15, SP1, HIPK1, VAV3, MAGEA2, ARHGAP19, KIF26B, PIM3, ESR1, NR5A2, HNRNPA1, CDK19, RYR3, ITCH, FOXO1, PRKACB, RBBP4, NPNT, PPARA, HDGF, ZFPM2, AR, EXOSC2, COL4A1, BNIP3, CUL2, ADAM9, CDC7, SATB1, MECP2, AKT1, MSC, GRB10, AMOT, PDGFB, CDKN1C, LLGL1, CROT, RXRA, RHOA, GSTP1, UBQLN1, TFAP2A, E2F5, ZNF28, NCAM1, FKBP1B, MACC1, VEGFA, UBA7, FHIT, ATF3, SET, CCR6, AGTR1, BTK, SP7, PLS1, MCM3, MAPK8, TOB2, APAF1, TAB2, E2F2, WWP1, MRPL18, RASSF2

Column: mmc5.xlsx-TotalGO-Unnamed_674
Caption: Multimedia component 5
Genes (74): BDNF, NAA10, WT1, ZNF217, IL6, PTEN, SNCG, MDM4, ABCC1, TNFSF11, HPSE, FGFR1, PLXNB1, CTHRC1, SEL1L, NEDD9, BCL7A, HMGA1, TFAP2A, TAB2, AKT2, DNM1L, GADD45A, SOCS1, MAGI2, PTGS2, RDX, IMPDH2, CDC40, BTRC, EIF4G1, SYNCRIP, SATB2, TP53BP2, CHEK1, SOX5, PIK3R1, GCSAM, LAMP1, CXCL12, PBX1, IDH1, TLE4, LIN28B, SMARCA4, POSTN, SOCS2, E2F5, KLF6, PTK2, CUL2, HSPG2, ADAM9, RCAN1, KDM4A, LLGL1, YAP1, CASR, FUT8, NR4A3, ATG9A, SRGAP2, SCAI, PKP4, TSEN15, SDC4, NEDD4L, ZEB2, IRS2, EFNA3, NCOR2, NRAS, ADAM12, FOXP1

Column: mmc5.xlsx-TotalGO-Unnamed_675
Caption: Multimedia component 5
Genes (76): DACT3, LRIF1, RELA, NCOA3, POSTN, PHF14, SOCS2, ARNT, FRAT1, PTGS2, NPNT, SOX5, NTRK3, ZFPM2, RNASEL, HIPK1, UBR5, TNFAIP3, S100A8, BMI1, TRAF3, NCOR2, POLR1H, GCSAM, TFAM, PRKD1, SIRT7, MAPK9, SPIN1, HSF2, PRDX6, BCL7A, TGFBI, YBX1, SHC1, PCGF2, BRCA2, SDC1, MYO10, PAX3, MYC, MEN1, BMPR1A, NEO1, RHOA, ABCA1, POR, BMP7, TACC1, HDAC8, DR1, IMPDH2, IFT38, DHFR, AKT1, HRAS, EIF4G1, TNF, POMC, ANK2, MAGEA2, SETD2, TGM2, RBBP8, RAN, FOXO1, CTNNB1, ANP32A, REG4, RAB11FIP1, PTPN1, JAK3, NR2E1, GRB10, STK4, PIK3C2B

Column: mmc5.xlsx-TotalGO-Unnamed_676
Caption: Multimedia component 5
Genes (77): YES1, PTPRD, CSNK1A1, TACC1, S100A9, MEPE, ATG5, RAN, SFPQ, ANXA1, GLI3, CCND3, NR4A2, KSR1, TNFAIP3, CD40, AKT2, CHD9, CASR, LDLR, CDKN2A, ROCK1, MXI1, RDX, POR, PSMG1, CCN1, NFIA, STAT5A, RNF2, ATG4B, STAT1, MECP2, SIRT6, COL5A2, NFYC, IFNB1, SOD2, SYNCRIP, ERN1, XRCC5, TAP1, CHUK, TRIM32, BCL6, FGF8, FASLG, TOMM20, SPRY1, BRCA2, IDH1, GNA13, SMAD1, MTA1, DYRK2, SELE, IGF2, BTK, SEMA4D, POMC, FOXJ3, ADAR, TNF, ID1, SRC, FCGR2B, CPEB3, CCNE2, BMPR1A, TFAP2A, TNKS2, TET3, FOXO3, VEGFC, TTK, KDM5B, RNASEL

Column: mmc5.xlsx-TotalGO-Unnamed_677
Caption: Multimedia component 5
Genes (77): FOXP3, BMPR1B, CTNND1, RAB12, IL6R, FOXP1, RELA, TXNIP, TREM2, CD40, HDAC9, BAP1, FMR1, CRKL, CD274, RBL1, ERBIN, BMAL1, RDX, BCAR1, PPP2R5E, SATB1, SOD2, SH3GL2, PRDM1, TRADD, ICOSLG, HIVEP2, NR1H4, FGF8, CXCR4, CD8A, NR5A2, IFNB1, TRAF3, HOXB3, TGFBR1, ROBO1, CDK19, EGLN1, KDM2B, TBK1, TOB2, PTEN, NCAM1, SATB2, ZEB1, CYLD, POU2F1, IRF5, GPS1, HPSE, TCEAL1, RNASEL, DAPK1, CCNG1, ERBB4, ZNF28, SMARCA4, SUFU, PDHA1, FZD6, NFAT5, CIT, YWHAZ, NR4A3, MMP9, CCN1, BSG, ACSL1, BRCA1, GNAI3, XIAP, IKBKB, RUNX3, CASR, ING5

Column: mmc5.xlsx-TotalGO-Unnamed_678
Caption: Multimedia component 5
Genes (77): FXN, ITGB1, FOXE1, ROS1, TNFRSF11A, MAP3K9, HTR1B, GRB2, SOCS3, CSNK1A1, ACTG1, JARID2, CREG1, ABL1, E2F5, ITCH, NR2E1, BNIP3L, TIA1, CPEB3, KDM3A, YES1, BCL6, SUFU, SATB1, SET, PCGF2, ITGA6, BRMS1, ING5, NLK, TGIF2, WT1, CCL20, TCF21, INPP5F, ZFPM2, DCUN1D2, INSIG1, MT1M, PAX6, FLOT1, ONECUT2, EIF3A, ATG4C, FHIT, PDE4B, ROBO1, NR1H4, FBN2, STK40, MAGEA2, CIT, FOXM1, HIVEP2, RASAL2, TRAPPC2, SH3GL2, GDNF, RTN4, COPS8, CYLD, HSPA8, RPS6KA4, HMGA1, RELA, ACTB, NCOA3, SETD2, DUSP10, BACH1, AIFM3, MMP9, TAB2, WWC1, JUN, JAK2

Column: mmc5.xlsx-TotalGO-Unnamed_679
Caption: Multimedia component 5
Genes (76): TACSTD2, ETS1, PKN2, MMP1, ENG, SDC4, ABCC1, IL32, PTGS2, RHOA, RAB23, SOX5, RELA, ABL1, WWP1, HMGA1, CXCR4, SLIT3, IRAK1, TRAPPC2, YES1, RAB1A, TFEB, SOCS2, BMI1, SERPINB9, MEF2A, TXNIP, CRTC1, SMN1, BRCA2, KMT5A, CDC42, ERN1, CDKN2A, PIK3CD, CRIP2, ERGIC3, CSNK1A1, ATG4C, NEFL, RASAL2, BMAL1, CASP7, SMAD4, TGFB2, SETD2, TLR4, TTF1, RAB11FIP1, JMY, BMPR1A, PDGFC, FGFR2, AKT1, CDC7, BCL6, NFYC, MCL1, FASLG, TSPYL2, CPEB3, MTDH, ILF3, GRB2, MTOR, LSP1, PDGFB, EYA1, BNIP3, PRPS1, MAP3K9, ATF6, IER2, HTR1B, RXRA

Column: mmc5.xlsx-TotalGO-Unnamed_680
Caption: Multimedia component 5
Genes (73): MTSS1, SFRP4, DCUN1D2, PTPN9, PIK3R1, TXNIP, CREB1, PDGFC, BCL6, CTHRC1, BMAL1, TET3, BBC3, KLF6, PADI2, NEDD4L, MTAP, EXOSC2, NKX3-1, MGST2, TNF, HOMEZ, ECM1, RNF2, SATB2, AKT1, ITGA6, PRKG1, MAP3K7, BCL10, SMAD1, S100A8, IRAK1, KLK6, RFX6, BRCA1, PPP1CC, SELE, KLF12, MPL, ROCK1, CCN2, OTUD7B, PRKAR1A, CD40, SDCBP2, TNFAIP3, VAV3, ZEB2, TGFBR2, SMURF1, CKAP5, PAK4, GNAI1, SNCA, AGO1, HNF4G, FBXO11, ARFIP1, FASLG, BMPR1B, HDAC6, RUNX2, FBN2, PLAU, MAP2K3, CARD10, NTF3, IFNGR1, CENPF, ATG7, FGFR1, RHOA

Column: mmc5.xlsx-TotalGO-Unnamed_681
Caption: Multimedia component 5
Genes (69): TRAF3, RERE, IKBKE, MYBL1, IL34, SMC1A, S100A9, BAMBI, CCR6, PDGFA, RAB12, BMAL1, RGS5, DKK3, BAG1, RAX, PRDM1, FURIN, STK4, CHEK1, CREB1, TNFRSF11A, BRPF3, ANXA1, KDM4A, SHC1, VAV3, IMPDH1, SIRPA, SYCP1, RARB, CARD10, RNASEL, MAP3K5, ERBIN, HNRNPA1, SPDEF, YBX1, NAA10, AGO4, L1CAM, MECP2, ITGA6, POU2F1, CDKN1A, JAK1, PEA15, HIF3A, IL10, SPRY1, PTPN14, ZFP36, FBN2, WEE1, PRKACB, DIO1, ETV1, PDCD10, SATB1, ONECUT2, UBE2A, ZEB2, SATB2, FOXC1, MAP3K14, DDR1, POLR1H, TNK2, MMP9

Column: mmc5.xlsx-TotalGO-Unnamed_682
Caption: Multimedia component 5
Genes (71): BTK, FLI1, E2F5, NPNT, PCGF2, ATF6, CREB1, RBFOX2, BTRC, PTPN1, MBNL3, NLK, MXI1, ABL2, CCND3, ARID2, FOXO4, SHC1, PTPN9, PDE4B, ABL1, CEMIP2, SDC4, MAFB, HSPA1B, IER2, PTCH1, CCL5, CREB5, BRAP, CDC42, AGTR1, EFNA3, PIK3CG, HMGB1, BMF, PROX1, HDAC2, MTPN, YBX1, SLC33A1, CXCL2, TNFRSF11A, TCF21, ADAMTS9, TP53BP2, SMARCA4, NFIB, HMGA1, CSNK1A1, CARHSP1, DPYD, TIA1, ZNF652, NR2E1, TP73, HOXA1, ESRRA, POMC, BNIP3L, GPNMB, IFT88, HIVEP2, EIF3A, NRAS, ERBIN, TCF12, TRAF3, ESR1, CHD9, RHOBTB1

Column: mmc5.xlsx-TotalGO-Unnamed_683
Caption: Multimedia component 5
Genes (71): IFI27, CCR6, ING1, SOX2, KDM2B, NR1H3, NABP1, RASAL2, EXOSC2, NPNT, DTL, WASF3, MAP3K14, NFAT5, TIA1, PRDX6, NAIP, NCOA1, PBX3, ADAM9, FOXN3, CDKN2A, TOB2, SKI, STK40, RDX, CD24, VLDLR, CHEK1, TRAF6, IER2, CCDC88A, PDGFC, HIPK1, IRF4, HSF2, BRMS1, PIAS3, DIRAS3, KMT5A, BCL2L11, CCN2, ALOX5, SLIT3, TNKS2, PBX1, ATF6, TCL1A, CD44, CDKN1C, IKBKB, ADRB1, CHD9, IDH1, MYD88, PURA, E2F1, SND1, MCL1, WWC1, COPS5, CHUK, FOXJ3, CXCL2, XRCC2, PLAU, SERPINB9, DR1, RHOA, THRB, MT-CO2

Column: mmc5.xlsx-TotalGO-Unnamed_684
Caption: Multimedia component 5
Genes (72): AGPAT2, SMAD3, UBR5, VSNL1, DYRK2, TNFSF13, OXTR, SLITRK1, ILK, RBBP4, SMN1, PAX6, IDH1, RDX, ADAR, FURIN, CCN2, PIK3R1, WWC1, CDKN1A, CDC14A, PICALM, TNF, MYD88, BCAR1, BCL11A, GADD45A, CDC27, NR1I2, KDM4A, STIM1, ELAVL1, ECM1, PAK4, RFX6, TCF12, SECISBP2, TCEAL1, DHFR, ERN1, RELA, TAGLN2, PMEPA1, PCBP2, DAXX, NCOA1, ZFP36, FSCN1, HSPA8, ABCC2, PRAP1, MRPL18, MAP3K7, YES1, CUL5, NFAT5, RXRA, BRCA1, FASLG, STK4, HRAS, RAD23B, SRCIN1, CHUK, PRKCZ, SMAD1, SYNCRIP, FMOD, FKBP1B, WT1, GNA13, ENG

Column: mmc5.xlsx-TotalGO-Unnamed_685
Caption: Multimedia component 5
Genes (72): CYP2U1, TRIM32, ESRRA, EIF4G1, NFYC, IRS2, HPSE, NTF3, FOXP1, NR3C2, NAIP, SATB2, RAD50, ING4, ABCB1, TREM2, ANXA2, DNMT1, PTP4A3, ILF3, MYO1D, PSIP1, ZFP36, BMPR1B, YES1, DRD1, ERN1, KDM2A, ZNF83, MDM4, LRIF1, CYLD, IL6R, BCL2L11, LIMK1, CDX2, ELAVL1, TXNIP, IFIT2, CD24, POU2F1, IKBKB, AGO1, DEDD, ARHGAP5, PIK3R1, ERBB4, RAB11FIP1, DICER1, HOXA9, SPRY2, CD1C, FMR1, DMD, JAK3, ABCC2, CCN1, NET1, KLF6, RPL11, YBX1, BTK, FOXG1, SET, BCL6, ERBIN, NPNT, PIM1, ATG5, LCOR, ADAM9, PPARA

Column: mmc5.xlsx-TotalGO-Unnamed_686
Caption: Multimedia component 5
Genes (72): EMSY, ZNF28, FOXJ3, PPARA, CALCR, FOXP1, NR1H3, AGO4, CTNNBIP1, SEMA4D, VSNL1, MASTL, ANG, WDR37, INPP5J, PRDM1, ADAMTS6, SDC4, SNAI2, IL6, PAX6, RNF183, OTUD7B, HSPA8, TTK, PRKAA1, SELE, BMPR1B, CCL5, STK40, SRGAP1, ETV1, BNIP3, BMAL1, RARB, GREM1, TXNIP, TRAPPC2, NAIP, IGF2, PTEN, UBR5, IGFBP3, HIF1A, FOXM1, IRF2, PIK3C2B, TCF21, GDNF, E2F5, TIA1, BMP2, PKN2, LATS2, HDAC1, NCOA1, ALPK2, NKX3-1, HELLS, ROBO1, RPS7, PEA15, HDGF, ULK1, IDH1, MUC1, WWC1, NFIA, HMGA1, BMPR2, ATR, FMR1

Column: mmc5.xlsx-TotalGO-Unnamed_687
Caption: Multimedia component 5
Genes (71): KDM5B, PIK3CD, ATF6, NLK, ILF3, ESR1, IRF9, KLF4, PAX6, ATF4, SCAI, PPARA, BCL10, KDM2A, UBA7, SGPL1, DRD1, ESR2, CASP8AP2, JAK3, IL6, NR1H3, FGFR2, CYLD, ILF2, E2F5, CD44, ANO1, PKN2, UBR5, TNFRSF11A, MCM8, GPC3, HOXB3, NCOA1, ARFIP1, GNAI3, FOXO3, EYA1, RHOA, CREBZF, TFAM, WWP1, HDAC2, PSMD9, RAB12, TCEAL1, STK4, NFATC2IP, ERN1, ADAM12, OTUD7B, CAV1, TRIM71, ID1, HDGF, G3BP2, MUC1, MAGI2, FOXC1, AMOT, PTCH1, RAB18, NF1, RCAN1, MAFB, XIAP, POR, EIF3A, BGLAP, ELAVL1

Column: mmc5.xlsx-TotalGO-Unnamed_688
Caption: Multimedia component 5
Genes (69): UBR5, FLI1, CPEB1, SET, MAP3K7, FOXP3, S100A8, BRD7, FHIT, AR, TRAPPC2, ARL15, CARD11, BCL10, HIF3A, IL6, ALK, PURA, IER2, LAMP1, DVL1, PTPRF, TAP1, VEGFA, RAB11FIP2, ENG, IKBKB, JUN, VGLL4, CCN2, PTHLH, NR5A2, GREM1, CCND3, PBX1, EFNA3, PRKACB, CSNK1A1, HDAC8, GNAI1, IGF2, TF, PLAUR, CASP8, MECP2, PDE4B, FOXO3, CDKN1A, SFRP4, FGG, HDAC2, TNF, QKI, SOX5, NCOA3, GSK3B, CIAPIN1, CASR, BMPR1B, PBX3, TNFRSF11A, ILF3, TP53INP1, SATB2, E2F6, SUFU, PPARA, SDC1, NFIB

Column: mmc5.xlsx-TotalGO-Unnamed_689
Caption: Multimedia component 5
Genes (68): SDC4, FGFR1, HSF2, TRAF6, CSNK1A1, CRKL, DEK, FOXO3, SLIT3, IL10, PRKCD, PDGFC, ANP32A, PHF14, SMARCA4, TAB2, RYR3, CLTC, TREM2, MCC, ATF3, TNF, DEDD, JAK1, CYLD, PRKACB, RUNX2, RAD52, HNRNPK, RBBP4, ICOSLG, STK11, PLS1, LZTS1, IL6, ESRRA, DAPK1, SMAD5, IER2, TFRC, SHC1, DIRAS3, ADAR, SMAD3, IKBKB, CCN1, TGFBR1, POLD1, PTPRD, WEE1, VGLL4, TAB3, PCDH9, AGO4, IRAK1, IRF4, SRC, SLC11A2, IL32, CNR1, CCNE2, RET, TSPAN1, PRKD1, BECN1, ETV1, VEGFA, S100A9

Column: mmc5.xlsx-TotalGO-Unnamed_690
Caption: Multimedia component 5
Genes (69): RFX6, ADAR, MTA1, PHF14, HIPK1, CDX2, MYBL1, STK4, SEL1L, ARHGAP19, GADD45A, H2AX, RAB5B, ACVR1B, PPP2R2A, CDKN2A, ETV1, E2F2, MYD88, PSAP, MYC, MAFB, GIT1, ESR1, SATB1, UBQLN1, PKP4, VAV3, HRAS, SAPCD2, TF, KDM3A, BRMS1, PTGS2, ACSL1, BRAP, BTRC, BMPR1A, CD274, ZNF217, CCN1, DICER1, RECK, JAK2, TET1, ZFP36, PIM1, PEA15, CDK19, CD151, HOXA1, NR0B1, TRAPPC2, FAS, IL6R, FOXO3, CAMK2D, PADI2, TCL1A, INPP5J, STK40, IL32, YAP1, RGS5, SRSF11, MAPK9, CDKN1C, COPS8, LIN28B

Column: mmc5.xlsx-TotalGO-Unnamed_691
Caption: Multimedia component 5
Genes (70): MECP2, ZNF83, CTNNB1, BSG, MYC, HDAC2, CDC7, PSAP, TRIM32, CD40, KDM3A, RBL1, PTP4A3, BRCA1, FOXO3, PTPN1, DAPK1, DICER1, ZNF611, ESR1, SMAD1, HDAC1, SDCBP2, HDGF, PPP1R10, NR2E1, ACSL4, ARNT, RNF2, ZFP36, L1CAM, PTK2B, DACT3, ROS1, ACTR2, INPP5D, SDHD, FOXN3, DHFR, NCOA1, DPYD, ERN1, FRAT1, TET3, MEN1, MEF2A, PCNA, SMARCD1, UBA7, ENG, JAK2, OTUB1, MYLK, SYNCRIP, HMGA1, TSEN15, ANGPTL2, VEGFC, CCND3, IGFBP3, KLHL5, UBE2I, BDNF, GADD45A, SATB1, UHRF1, TRAF6, RGS5, PGR, NABP1

Column: mmc5.xlsx-TotalGO-Unnamed_692
Caption: Multimedia component 5
Genes (68): SIRT6, IRF7, NTF3, TNFSF13, AKT2, MCL1, TRAF6, GATA3, ZNF83, SYK, CDK1, RCAN1, BTRC, VEGFC, EIF4G1, HIF1A, FKBP5, SLC6A6, ONECUT2, EFNA3, ECHS1, NRP2, ABCB9, RPS6KA4, NR4A2, PBX3, FUT4, PBX1, RHOA, CXCR4, RNASEL, DR1, BMPR1B, ATG12, FGFR1, TGM2, LRIF1, DAPK1, TREM2, SCAI, XIAP, PAX6, GPNMB, ZNF611, MCC, SREBF1, MRPS27, SMARCA4, ATG7, MMP9, FRAT1, NR1H3, IKBKB, HADHB, PPARA, TNKS2, AGO1, HMGA1, SPP1, MYC, TP73, TLE4, RARB, FGFR3, KCMF1, FGFR2, LAMP1, TGIF2

Column: mmc5.xlsx-TotalGO-Unnamed_693
Caption: Multimedia component 5
Genes (72): ABL1, CUL2, SEMA4D, FBN1, WWC1, BMI1, HOXA9, RHOA, LCOR, PTEN, LASP1, SETD2, SLC34A2, CDK3, PTCH1, RXRA, CHUK, SAPCD2, ILF3, SATB2, TAF9B, ECM1, TTF1, RAB13, DKK1, STK40, TOMM20, GPS1, CD8A, E2F5, MED13, HSF2, CCNG1, SOCS4, HSPA8, DPYD, TFEB, CASP8AP2, SKI, EIF4E, CDK1, ITGA6, CYP2J2, COL4A2, SOCS2, INPP5A, PDLIM7, E2F6, HMGA2, NCAM1, PIM1, VLDLR, HRAS, KDM3A, ITCH, PAX6, MECP2, CCL5, TTK, AGO4, HIVEP2, PRKD1, SMAD5, IL6, HDAC8, HIF1A, RASSF2, PDGFA, ING1, PPP2R5E, PSMD9, DHFR

Column: mmc5.xlsx-TotalGO-Unnamed_694
Caption: Multimedia component 5
Genes (70): ATG5, BMF, TRIM32, SH3PXD2A, MTA1, CDK8, TOPORS, CD44, EXOSC2, TBC1D14, INSIG1, STX16, SHC1, CD8A, NTF3, MYB, EGLN1, FOXO1, PODXL, MAP3K5, PURA, SECISBP2, KLF6, MAFB, SETD2, ABCC2, ILF3, HOXB3, SMAD1, PIK3R1, SATB2, LGALS9, RBFOX2, LDHA, CIT, SOCS6, EPHA5, HIF1A, ATR, VLDLR, JUN, RASAL2, ANXA1, TNFAIP3, KDM2A, GNAI3, RAB1A, NCOA3, NR1H3, FOXO3, ADAR, ETV1, TLR4, DR1, ENG, RTN4, FBN1, SOCS2, INPP5A, PLAG1, ACVR1B, GRM4, IGF2BP2, GREM1, PSMD9, ADAM12, HDAC1, SRC, HDAC6, SMARCA4

Column: mmc5.xlsx-TotalGO-Unnamed_695
Caption: Multimedia component 5
Genes (69): NPEPL1, SUFU, EIF4G1, VEGFA, SHC1, JAK2, AGO1, TF, TET2, CXCR4, S100A9, TFAP2A, KRCC1, COL4A1, CRTC1, SPRY1, PRKCZ, PIK3CG, ATG9A, HDAC9, TNFAIP3, SRC, CREB1, KPNA4, PBX3, GRB2, PLAG1, MAP2K7, DUSP10, TACSTD2, ESR2, SND1, MRPS27, ROS1, VIM, FMR1, TNF, MAPK8, BMPR1A, FASLG, SMAD3, CHUK, BSG, BRMS1, TFAM, LATS2, DCUN1D2, KDM2B, ESR1, BBC3, MTDH, TET1, NFIA, IGF2BP2, MYBL1, NOVA1, EMSY, BNIP3, E2F5, BMPR1B, MPL, SPDEF, SLC16A1, TET3, GRM4, PRDM1, CARM1, FUT8, CASP8AP2

Column: mmc5.xlsx-TotalGO-Unnamed_696
Caption: Multimedia component 5
Genes (69): YAP1, ADAM12, BRCA2, ECHS1, ITGA6, TNFSF13B, RAX, ABCC2, HDAC2, TGFB2, IRAK1, MCL1, RAD51, FMOD, POU2F1, CXCL12, CXCR4, DAPK3, ETV1, SLC16A1, TRPS1, PKN2, TET1, FSCN1, RBBP4, DDR1, CYP2C8, CCR6, GREM1, NR4A3, LIN28A, CD40, SDCBP2, SSX2IP, PBX1, XRCC2, XIAP, RAN, CYP2U1, BMP2, WEE1, HOXB3, PSMD9, RPS6KA4, TIA1, NTRK3, RBL1, GDNF, SNCA, MAP2K3, AGO4, CHEK1, ADRB1, TBC1D2, SOX5, CREBZF, CYP11B2, PTHLH, BCL2, PRKAR1A, CCN1, CDKN2A, CARM1, SPRY2, NPAS3, YBX1, DHFR, EIF4E, DAPK1

Column: mmc5.xlsx-TotalGO-Unnamed_697
Caption: Multimedia component 5
Genes (69): KDM3A, SMAD5, BCL10, ZNRF3, PCBP2, IMPDH1, CPEB3, FOXJ3, FGFR2, NCKAP1, JUN, REPIN1, CAPRIN1, FMR1, BMP7, MYD88, NET1, FOXO4, TNK2, MAFB, TP53INP1, APAF1, UHRF1, PCGF2, NR4A3, MRE11, ESR1, SATB1, POLD1, ITGA6, PTHLH, CTNNBIP1, PAX6, ARID2, ABL2, CXCL12, CENPF, PIM1, ACVR1B, CYP11B2, CD44, DVL1, FGFRL1, VEGFA, TCF21, INPP5J, SERPINB5, MAP3K7, RAC1, VAV3, FLI1, RERE, ARHGAP5, SMAD1, TGIF2, NFYC, TTF1, ECM1, BRCA1, CYP2C19, PDCD10, CHEK1, RAB13, TCF12, MMP9, S100A8, CREB1, MASTL, IKBKB

Column: mmc5.xlsx-TotalGO-Unnamed_698
Caption: Multimedia component 5
Genes (69): NEFL, TCF7, DAPK3, MAP3K12, FHIT, CPEB3, CREG1, BMP7, MRE11, UPF2, PTPN14, TNFSF11, PTP4A1, S100A9, TRAF6, RUNX2, MYC, RAB1A, SP7, ATF6, DKK1, BNIP3L, HSPA8, TRIM71, CHEK1, PBX3, FXN, MATR3, TLR4, UBA7, BTRC, IFITM5, ERN1, NR0B1, SETD2, HDAC6, DNMT1, ONECUT2, CYP2C8, INPP5A, SFRP4, TNF, GLI3, CNR1, PBX1, YAP1, ATF3, HMGB1, ERBIN, ZNF28, ABL1, WWP1, SLC33A1, HRAS, HDAC1, NPNT, SDC4, ACVR1B, ATG5, GDF5, IDH1, WASF3, ID1, SOD3, RHOBTB1, LNX2, RAB11FIP2, BBC3, HMGA1

Column: mmc5.xlsx-TotalGO-Unnamed_699
Caption: Multimedia component 5
Genes (70): IFI27, PRDM1, PCNA, RET, MRPS27, UHRF1, TCF12, BNIP3, LAMP1, GLI3, E2F5, PROX1, ZNF217, PIK3R1, DR1, TRIM32, AMD1, IGF2BP2, TET2, PKN2, AGTR1, RUNX2, RBBP4, GRB10, HRAS, SCAI, CCN1, PIK3CD, ITCH, MGST2, PLAU, CCN2, IGF2, ZNRF3, TLR4, H2AX, TLR7, CXCR4, PRKG1, SERPINB5, FLI1, ZBTB11, EXOSC2, FOXP3, DAPK3, SPRED2, RHOA, STAT1, BMPR1B, LIN28B, CCDC88A, DAXX, PRKACB, PIAS3, SCO2, ATG2B, E2F1, FURIN, TRIM24, LOXL2, YWHAZ, NRAS, NPNT, NR1I2, IL10, RAB23, DNM1L, RAX, ETV1, BCAR1

Column: mmc5.xlsx-TotalGO-Unnamed_700
Caption: Multimedia component 5
Genes (68): CDC27, HIPK1, ZNRF3, KSR1, CUL5, KDM4A, TRIM32, CDKN2A, TRAPPC2, DTL, CDC7, TWF1, JAK3, PRKG1, MAOA, ARIH2, KLF12, EPHA5, MSLN, CHUK, SOX5, EIF3A, ESR1, SATB1, EIF4A2, HNRNPK, S100A8, LGR4, MBNL3, SPDEF, ITGB1, PAX6, TRAF6, ITGA6, STK4, UBE2A, DAPK3, HDAC8, ZNF217, LIMK1, WWC1, BTK, APOA5, CTNNB1, ADAM9, MAP3K14, FGFR2, RPL11, SMN1, RABEP1, ETS2, BCL10, PRKD1, MYC, RYR3, ZEB1, CDK19, NPNT, SATB2, ST3GAL1, FAS, LCORL, PIM1, PMEPA1, DEDD, BCL11A, RBFOX2, ARID2

Column: mmc5.xlsx-TotalGO-Unnamed_701
Caption: Multimedia component 5
Genes (70): FLOT1, INPP5F, MTA1, ZNF611, RAB5B, ILF3, HIF3A, ADRB1, RABEP1, BMPR2, PTPN9, FMR1, CDK3, CREB1, UBE2I, ITCH, PTPN1, FOXP1, POLE3, RAN, GATA3, IGF2, FGFR1, CTNND1, PRKACB, TACC3, SP7, ANXA2, CDC7, SOD2, UBE2C, PSIP1, WWP1, SRC, NDRG2, GDNF, UBE2A, JMY, SHC1, JPH2, MYADM, BRCA1, HDAC1, ANG, SYNCRIP, YBX1, TNFAIP3, S100A9, FOXG1, SOX6, TNF, CYLD, H2AX, WASF3, CDKN1C, BCL2L11, NR4A2, OSTF1, SRSF11, MRPL18, NAIP, CD24, SPDEF, RHOA, CDC40, POLD1, LATS2, TRIM71, PEA15, RXRA

Column: mmc5.xlsx-TotalGO-Unnamed_702
Caption: Multimedia component 5
Genes (68): CCND3, ATF4, MTOR, TET1, SREBF1, BSG, TNKS2, RECK, MAPK9, CREG1, PTPN1, NR1H4, DACT3, EDN1, SRCIN1, SOD2, SCAI, RAD51, PTBP3, MEF2C, HNF4G, HMGA2, GADD45A, GNA13, ALK, CUL2, EPHA5, HRAS, AMD1, PRAP1, NR4A3, FOXJ3, ONECUT2, RPS7, MDM4, KLF4, AKT1, NKX3-1, NPNT, CASP7, IRF2, MUC1, TNFRSF12A, FGFR2, BMPR1B, CYLD, UBQLN1, UBR5, DIRAS3, KLF6, TTK, VGLL4, NR2E1, COL4A2, FGFR1, PRKAA1, CCN1, CYP19A1, TRAPPC2, LIN28A, MAP3K1, NR1I2, CCNG1, IFI27, HDGF, PIK3R1, STOML2, RBFOX2
